Source: Rummagene, which extracts columns of genes from supplementary tables. Genes are given as human symbols even where the study used another organism, and not in the table's order.

Genes (10): EGFR NOD1 NOD2 SLC15A1 TLR3 TLR4 TLR5 TLR7 TLR8 TLR9
Column: IJCB2013-757148.nxml--Recognition_systems
Caption: epithelial trafficking of poly P. Figure 2(b) and the caveolin dependent recognition system in **Table 1**  Recognition systems for microorganismsReceptorsTLR3TLR4TLR5TLR7TLR8TLR9NOD1NOD2EGFRTransportersPEPT1Endocytosis?Caveolin

Paper: PMC3626219
